Source: Rummagene, which extracts columns of genes from supplementary tables. Genes are given as human symbols even where the study used another organism, and not in the table's order.

Genes (7): CYP3A4, CYP1A2, CYP2D6, CYP2B6, CYP2C19, CYP2C8, CYP2C9
Column: 40360_2025_Article_905.nxml-Table_1-Unnamed_0

Paper: PMC11929167
